Paper: PMC3461102
Gene lists read by software from the paper's tables and supplementary files (Rummagene). Names were converted to human gene symbols, whatever the organism studied; row order is not kept.

Column: v1.xml-Table_1-ISG
Genes (9): NAMPT, ISG20, HPSE, IFITM2, IFIT1, IFIT2, EIF2AK2, IFITM3, CGAS
